Gene lists read by software from the paper's tables and supplementary files (Rummagene). Names were converted to human gene symbols, whatever the organism studied; row order is not kept.

Genes (936): PITX2, TMEM132E, PCDH20, BTG4, KRT40, MEGF11, ADGRA1, NEK2, RSPH14, PRODH, SFRP4, RHBDL1, SCTR, FUT3, GSDMC, FCRLA, C1QTNF8, LRAT, ACY3, DEUP1, KISS1R, CLXN, UTS2R, SPMAP2L, KRT14, ASCL1, C16orf89, SSUH2, TTR, RHOV, VSTM2L, SUGCT, TRIM2, CES5A, CFAP52, LIPM, SOX1, PCDHB1, AGBL4, FOXA3, COL17A1, DUSP9, SPAG6, ADAMTS14, CFAP221, NIBAN3, CDC20B, GJB1, SERPINB3, IL17REL, SIX2, KLHDC7A, CLDN3, CLEC5A, MUC1, PAX9, GCKR, IGF2BP1, NUP210L, TRPM5, ABCA12, MOGAT3, FANK1, KCNK1, B3GNT6, GRM7, TNC, TUBA4B, GDF15, RAP1GAP, SPATA4, CATSPERD, SLC25A48, SLC22A31, LRRC74B, PADI3, SLC6A3, GIPR, SALL1, CCDC60, KIF19, TGM3, CACNA1I, ACTL6B, XDH, UNC5CL, MFSD6L, GABBR2, SIAH3, DNAH2, LHX2, DLX3, FRMPD2, GNG4, CIMIP1, SPATA31A7, IYD, CFAP90, NT5C1A, CHRNA6, PCSK2, CACNG7, VPREB3, MT3, FCRL4, CLDN6, PIK3C2G, PGLYRP4, CAPS, NFILZ, MCHR1, TRPM8, MUCL1, GCNT3, DPEP1, RSPH1, CYP2B6, MMP3, CEACAM8, MAP7D2, KRT17, CKMT1A, SCGB3A1, MALRD1, HCN4, PKHD1, SRGAP3, S100B, CACNG6, VRTN, CLPSL1, PLPP2, TFAP2A, C1orf87, OVOL1, VMP1, CHRNB4, PAX5, STEAP3, CRISP3, CYP27C1, WNT10A, HTR3A, LRIG3, SPATA17, CFAP276, TMEM184A, TFAP2C, CFAP45, PROC, C11orf16, CFAP61, MB, SMPDL3B, ADGRF1, UNC13C, SPEF1, ATP6V1C2, WDR93, WNT4, ATP10B, UBXN10, CDHR4, CILP2, FERMT1, C5orf46, CRCT1, RNASE2, TRIM55, TEKT1, LBX2, ARMC3, ATP6V0A4, GLB1L3, COL9A2, TRPV6, H2BC26, GGT5, AKR1D1, GREB1, SYT14, GRHL1, ADGB, TTC29, CFAP99, TEKT5, SALL4, MMP7, WNT7B, DLK1, MUC21, LMNTD1, DNAH9, C11orf97, ERN2, GRHL3, ATP1A4, AGR2, CNTN5, HOXC11, PRAME, ERICH5, DPP4, ANKRD30BL, SLC17A8, DLX4, TEKT2, MEP1A, FEZF1, RALYL, RHBG, DRC5, SPDEF, PLA2G2C, DOC2A, TNFRSF10C, ALDH3B2, ATP12A, IL22RA2, MAT1A, SIX1, B4GALNT3, MAGED4B, EPN3, SUSD4, LOC102724197, PPP1R42, SUN5, SLC16A7, HMGA2, DRC7, ANKRD65, RAB19, SERPINB5, CALML6, TARM1, PTPRT, CABP2, TSPAN19, LY6D, TTLL9, PAK6, CELF5, C4BPA, KRTAP16-1, ANO9, EEF1A2, NKAIN1, ENKUR, WDR38, MMP12, PSCA, ALDH3A1, VWA2, PLG, AGR3, ARHGAP40, OGDHL, SPINK2, COL10A1, CDH26, ACSBG1, HECW1, PON1, STEAP4, KIF12, SEC14L3, LAD1, EPHX3, ROS1, RPRML, LRRC31, GOLGA8F, HMGB3, DRC1, PRTN3, LRRC43, IQANK1, TSPAN1, STRA6, TNFRSF13C, FOXE1, SERPINB13, PLEKHG7, CLDN1, AMBP, SLC12A3, EMX1, TBXT, PSAT1, ANKRD18B, PLEKHN1, AQP3, COMP, SIX3, GDNF, SELENOV, RSPH10B2, PODXL2, ESPN, TEX26, SPACA3, ETV3L, DLL3, DNAH3, CCDC78, SIRPG, SLC44A5, KCNG4, DNAAF6, MUC3A, PITX1, TMEM278, CFAP46, UGT2A1, EPPIN, CASKIN1, CR2, KIAA2012, CNGA1, ADM2, CFAP77, SRMS, SLC10A2, AQP6, ZAN, MUC5AC, DCDC1, COL2A1, KSR2, DMRTA2, HHATL, TFF1, BCL11A, SLC35G4, C1QL2, CTSE, FABP6, ONECUT2, TLX2, C2CD4A, ITPRID1, MMD2, AP3B2, VWA3B, ADH7, MAGED4, TCL1A, VSX1, LCT, IL40, KIF1A, KIF26B, CDH15, IGFL2, STMND1, EN2, ELSPBP1, NLRP4, C12orf42, TTLL2, CCR8, MYBPC2, HS3ST4, UGT2B15, R3HDML, TTLL6, AXDND1, NR2E1, TMEM270, FAM216B, ZNF774, SPP1, CCR7, CNR2, TGFBR3L, CCL17, CFAP100, CROCC2, SLC9C2, SHOX, SPIC, HCAR1, HOOK1, WFDC6, GAS2L2, DNAI1, KPNA7, NECTIN4, ANKRD22, MIOX, CXCL13, JSRP1, MS4A8, RAB3B, HNF4G, BEST3, KRT15, BIK, MYO3B, CFAP251, OPRK1, ELF3, SPOCK3, KCNK5, ANKDD1B, TMPRSS7, TLR10, FRMD5, SALL3, NMU, SHISA8, SORCS3, MEIG1, LUZP2, PSG8, CCDC33, CFAP107, NELL1, SFN, ABCA13, FCAMR, SLC28A1, CCDC160, TLCD1, BPIFA1, RAB27B, PRR18, CCR4, DNAH12, SLC22A3, PERM1, CFAP119, DNAH5, SACK1A, MESP1, MRLN, ANKRD45, SMKR1, EGF, EFCAB12, ELF5, CD79A, HNF1A, CLDN10, TNFSF15, CCNO, DEGS2, MOBP, IL37, MANEAL, P2RY6, CFAP300, SPAG17, FAM227A, TNFRSF13B, RUFY4, MNX1, MAP3K19, TM4SF4, TP73, CLDN16, PLD5, TCP11, AOC1, CHP2, PKIB, NPHS1, TMEM63C, SLCO5A1, BDH1, FBXW10, BARX2, ARSL, ANXA13, CCDC17, CNTN3, CFAP144, MYH6, PABPC1L, DRGX, ADRB3, PPP1R1C, HS6ST2, RAB26, P2RX3, CKMT1B, NT5E, EFHC2, BLACAT1, FAM221B, TNFRSF9, SLC67A1, SMIM22, ANKFN1, EDN2, CLDN8, CAPSL, CLDN9, TMEM59L, SLC34A1, CPNE4, PADI1, GYG2, KRT81, IL13RA2, PIWIL3, SGPP2, CHST6, GSTA1, MORN5, FAM81B, OTP, SRCIN1, KCNA7, CCDC190, SH2D6, MACROD2, SERPINA6, PLEKHS1, PON3, VTCN1, CACNA1B, ABCC3, PROM1, KRT16, E2F8, ROPN1B, CAPNS2, MEIOSIN, LYPD4, MMP11, C7orf57, CXCL14, HGD, NEXMIF, ANKUB1, PRR5-ARHGAP8, KCNQ3, CYP24A1, SLC15A1, ALPK2, HLA-DOB, UPK2, GOLM1, GPR82, CRYM, SYCE3, LGSN, DNAH6, PIERCE1, SCGB2A1, CBLC, STOML3, CYP2A13, FOXP3, CEACAM7, TP53AIP1, AKAP14, CDS1, TRAF4, VSIG1, C1orf141, SLC44A4, WNK2, NPPC, TMPRSS4, COL28A1, DERL3, FOXI3, C6orf118, LRRC26, SHISA9, TSACC, NEK10, MND1, CA10, MROH6, PRR36, SPINK1, POU2AF1, GGT6, SLC52A1, TERT, TBC1D30, NCAN, DNAAF1, CPA6, HKDC1, BHLHA15, PGLYRP3, SOX2, SERPINB11, ST6GALNAC1, C22orf15, TRIM54, KCNA1, CDH3, OTX1, CIBAR2, GLRA3, ARHGEF19, DNAJC22, SRD5A2, ELAPOR1, F2RL1, STPG3, CLDN2, NPIPA7, EFHB, CPNE7, HS3ST6, PHLDA2, PHOX2B, NRAP, MYEOV, ANKS4B, MUC16, KCNH8, BPIFA2, MSMB, CFAP57, CLEC17A, LMX1B, SPMIP8, ARX, TEDC2, CFAP65, FGFR3, SPIB, OTOG, EPHA10, MYBPH, UCN3, WFDC2, FBXO15, B3GNT3, ALKAL1, SLC5A5, CXCL6, CENPM, LRRC46, DYDC1, NHS, CCDC169, ZNF750, SACK1F, DNAAF3, KCNQ2, TEX11, ZPLD1, CCNA1, LTB, SERPINB10, MYCBPAP, GFRA3, CASR, LRRIQ1, CFAP95, CFAP157, LARGE2, PIP, ANKK1, AQP5, CIMAP3, FOXJ1, ANKRD34B, TTC23L, KLK2, NAT16, HNF4A, CLCNKA, ODAD2, KLK3, INHBB, EYA1, REEP6, GJB6, CFAP74, MESP2, GMNC, C11orf86, CFAP73, MUC2, CST2, BCO1, DNAH11, TMEM212, IL36R, GSTA2, ERICH3, FCGBP, ENTPD8, KLK13, CFAP20DC, PAX1, SPMIP6, LHX1, MMP1, ONECUT1, IL31RA, B3GALT5, ANKRD66, APOBEC4, BFSP2, TEKT4, DNAI3, TRPV4, ARHGAP36, ITGBL1, GPR160, IGL, NCCRP1, PLA2G10, SLC28A2, HYDIN, IGSF9, MCIDAS, EFNA2, PLCH2, NPTX1, USH1C, CEACAM5, PNMA8A, DNAJB13, HRH4, DNAI2, CD19, SLC30A3, CFAP299, UROC1, CIT, STOX1, BCL2L15, STMN2, FER1L6, FDCSP, SORCS2, PYCR1, MUC17, TMT1B, TFAP2B, CD1A, ZBBX, COL9A1, GRIN1, NWD1, TRIM67, OR1D2, C5, CHST9, IVL, CNGB1, ABCA4, CNGA3, BLK, KLHDC8A, BAAT, CDKN2A, CRACR2B, DNAH7, CLIC6, CDCA7, INAVA, SYT12, PROM2, TBC1D3I, CRH, ZNF474, ELANE, CCL19, CST1, CLCA2, SLC27A2, GOLGA7B, PLA2G4D, CFAP43, CNGA4, TMPRSS11E, SERPIND1, SPATA18, RTBDN, DYNLRB2, SYTL1, SEC14L5, RSPH10B, IL12B, CELA3A, CFAP70, RBPJL, TUBB8B, IGSF9B, CCL13, SYT16, MMP10, RET, GOT1L1, ARHGEF16, CDH17, FUT6, LPO, MUC4, BPIFB2, TNFRSF18, CFAP47, SPTBN2, STK32A, SERPINA4, TMEM151B, TOX3, HOATZ, FGL1, BPIFB4, GRK1, CP, PAX7, CATSPER4, TMEM132D, NLRP13, PCLAF, ETV4, DGCR6, DMRT1, AZU1, HS6ST3, HHLA2, RASAL1, CACNB1, PIGR, MPPED1, PNOC, KRTAP5-1, CRABP1, CYP2F1, MS4A18, SLC23A1, APOH, MIXL1, CCSER1, CD24, PCP4, CAMK2B, CAPN8, ZSCAN4, ODAD3, LCN12, SCGB3A2, ODAD1, CCDC187, BEST4, KRT23, DYDC2, SLC7A10, CFAP263, CD164L2, FADS6, SPAG11A, MALL, CXCR5, RHPN1, MUC5B, OPRD1, DDX4, CHGB, GAD1, CYP2J2, GJB2, RGMA, RTN4RL2, NGEF, TFF2, SLC6A18, XKR9, MOGAT2, DNAH10, RPL3L, TP63, GLB1L2, CRLF1, SMIM31, PCSK1N, SERINC2, ACHE, PRSS22, BICDL2, TUBB8, PCSK4, PRSS2, UMODL1, CIMIP2B, ARHGAP39, FUT2, LCN2, MMP13, HOXD1, GPR87, SEZ6L2, SBK1, CGB8, RBBP8NL, BMP3, MS4A1, DPP10, RIBC2, CFAP54, AGBL2, CRISP2, CLPSL2, CA6, SLCO1B3, FBXO16, TNS4, DNAJC5G, CCDC198, SYT8, CWH43, CIMIP5, LEMD1, BPIFB1, ACBD7, TMEM92, EHF, SCGB1A1, MROH9, CD207, LHFPL5, SERPINB7, SNTN, GSTA3, LHX5, MUC22, BARX1, GARIN1B, SIX4, CCL22, FOXN4
Column: mmc3.xlsx-Up-regulated_in_tumor-HABP2
Caption: with over 2-fold change and a false discovery rate (FDR) of less than 0.05 (**Table S2**)  Table S2. Differentially expressed genes between MIA tumor and normal tissues, related to Figure1

Genes (291): SLCO1A2, MYZAP, QRFPR, ASPA, ARHGEF4, NECAB1, CLIC5, LRRN4CL, MCEMP1, SFRP1, SSTR1, C20orf202, MYRF, AGRP, ADGRG3, TMEM74B, EDN3, PLA2G2A, CACNA1S, AKAP12, C8B, GPR158, OASL, ARHGEF26, MT1A, SPAAR, ANGPTL1, TNNC1, ANKRD1, ADAMTS4, CLEC6A, MMRN1, RPS4Y1, ADCY8, SMTNL2, BMPER, GLP2R, PTPRQ, WNT3A, RXFP1, ANGPTL7, PCK1, PTPRB, GALNT13, CLDN18, IHH, CCBE1, HBA1, SLC19A3, ITLN2, NDRG4, DEFB1, PTPN5, PRND, ABCG2, CNTN6, DDX3Y, RSPO1, KRT4, IL1A, HBA2, C10orf67, UPK3B, PALM2AKAP2, SYT4, SIRPB1, GRK5, PKDCC, CD36, GFPT2, GRIA1, PTGIS, SH3GL3, TNNT1, GPD1, CACNG4, ALKAL2, CAMP, FCGR3B, SFTPA2, ENTREP2, HAS1, APLN, S100A4, BDNF, DES, IL6, RSPO4, HOXD10, TTLL7, ADAM33, TUBB6, LOXHD1, KDM5D, AQP9, SEMA5A, TRDN, SLN, FPR2, ZFY, ADGRG4, SLITRK2, INSC, FGFBP2, TMEM139, USP9Y, OVCH2, TRIM58, IGF2, ALDH1A2, GBA3, ADAMTS1, C9orf153, GLIPR2, CRTAC1, FOLR3, GPIHBP1, GPA33, ZBED2, ACADL, FFAR2, PDPN, ADAMTS15, S100A3, DCC, PRLH, HELT, FABP4, IQSEC3, CTNND2, HOXC9, NRG3, WT1, LIN7A, TINCR, MGAT3, CCK, CPB1, MOGAT1, ALAS2, CBLN4, RBP2, ANO1, APOLD1, MFAP5, SBSPON, MARCO, SCUBE1, PSAPL1, PKHD1L1, SLC5A9, PDE6A, HBB, ENPP2, CCDC85A, RS1, STXBP6, CXCR1, TNXB, COL12A1, CCDC178, RETREG1, SLC27A6, POPDC3, CAV2, FAM162B, KCTD16, MEDAG, KCNT2, MT1G, RSPO3, NCKAP5, ABCA9, SLC5A1, SOSTDC1, PDE10A, PCARE, HRCT1, UTY, KCNK3, ANXA8L1, LAMA3, FZD10, ADGRE1, GPR17, LYVE1, CEACAM3, HYAL1, BTNL9, GUCA2A, CXCL5, WNT7A, STX11, RBP4, KLRD1, CHRM4, HMGCS2, HBM, HP, PPBP, MYO7B, TAC1, FFAR4, HOXC8, HOXD9, RGS9BP, SERTM1, SFRP5, CD5L, CD52, NEFM, S100A12, ST6GALNAC5, SNCA, LRRC2, HOXC6, BNC1, HHIP, ADTRP, GYPE, TTPA, HOXA6, FMO2, PI16, MAPK4, FREM3, KCTD8, NPY5R, SERPINA9, SGCG, LILRA6, KLRG2, TREM1, ODAM, LILRA5, HIGD1B, PLCXD3, CA4, CYP3A5, JAKMIP2, FAM167A, MYH2, GDF6, EPGN, FIBIN, PRKG2, RTKN2, CCDC141, SFRP2, COL6A6, SFTPA1, NPY1R, CCIN, GPM6A, ABCA8, DPP6, ANXA8, ACKR4, CYP3A7, DNASE1L3, AGER, ANGPT4, MT1M, LSMEM2, SYNM, MME, ADAM29, CLEC3B, TBX18, SH3GL2, FPR1, PLAC9, MSR1, TENT5B, LRRC36, FAM107A, UPK1B, FRMD3, SPOCK2, RAB40A, GNG11, CAV1, MYOC, CPA4, ANXA3, VSIG4, SLIT2, EMP2, PCOLCE2, CLEC4E, EIF1AY
Column: mmc3.xlsx-Down-regulated_in_tumor-ITLN1
Caption: with over 2-fold change and a false discovery rate (FDR) of less than 0.05 (**Table S2**)  Table S2. Differentially expressed genes between MIA tumor and normal tissues, related to Figure1

Paper: PMC8873609
